Paper: PMC4822744
Gene lists read by software from the paper's tables and supplementary files (Rummagene). Names were converted to human gene symbols, whatever the organism studied; row order is not kept.

Column: main.nxml--Isolate_yeast_strain; main.nxml--Yeast_strain
Caption: for the selected prevalent strains. The results for these two tests are shown in **Table 4**  Emulsification activity and percentage of cell surface hydrophobicity of isolated yeast strainsK1K2K3K4K5K6K7K8K9K10K11
Genes (7): KRT10, KRT9, KRT7, KRT4, KRT1, KRT3, KRT5
